Paper: PMC10585006
Gene lists read by software from the paper's tables and supplementary files (Rummagene). Names were converted to human gene symbols, whatever the organism studied; row order is not kept.

Column: 41419_2023_6178_MOESM5_ESM.xlsx-A_miR28_ib_signature-Table_S4A_Genes_of_miR-28_ib_signature_see_Figure_S3B
Caption: miR-28+ibrutinib treatment. MD-901 cells transduced with pTRIPZ-miR-28 or pTRIPZ-scramble were induced with doxycycline for 2**4**  Supplementary Table 4
Genes (149): ACTB, ARHGAP11A, ASF1B, ASPM, ATAD2, ATAD5, AURKB, B4GALT3, BAZ2A, BLM, BLOC1S6, BRCA1, BRPF3, CCNA2, CCNF, CDC25A, CDC45, CDC6, CDCA4, CDCA5, CDK1, CDK4, CDKN2A, CENPO, CHAF1A, CHEK1, CLCN6, CLSPN, COMTD1, CREBBP, DDX39A, DDX39B, DNA2, DNAJB9, DTL, DTYMK, DUS3L, DUT, E2F8, EPB41, EXO1, FEN1, FOXM1, GINS1, GINS2, GINS4, GMNN, GOLGB1, GPRC5A, H3-3B, HELLS, HGSNAT, HLA-DOA, HMGXB4, HNRNPA3, HNRNPDL, HPD, INCENP, IVNS1ABP, KCNH8, KIF11, KIF15, KIF18B, KLHL5, LIG1, LMNB1, LRR1, MAD2L1, MARF1, MCM10, MCM2, MCM3, MCM4, MCM6, MCM7, MDH1, MECR, MIS18A, MKI67, MTHFD1, MYO9A, NASP, NCAPG, NCAPG2, NCAPH2, NDUFV1, NEDD4, NR1D2, NR5A2, NUCKS1, NUP85, OGDH, OIP5, OSGEP, PCNA, PKMYT1, PLEKHA8, PLK4, PLXND1, POLA2, POLD1, POLE, POLQ, PPP1R12B, PSAP, PSEN1, PUS1, RAD51, RANBP1, RASSF6, RBL1, RECQL4, RFC2, RFC5, RHOQ, RNASEH2A, RRM2, RSPH3, SDHA, SH3GLB1, SHISA5, SIVA1, SKIDA1, SPC24, SRSF3, SRSF7, TAB3, TAF15, TAF6L, TCF19, THOP1, TIMM10, TMEM123, TMEM160, TMEM243, TMPO, TONSL, TRIP13, TUBA1B, TUBB, TYMS, UBR3, UHRF1, WDHD1, WRAP53, XRCC2, XRCC3, ZDHHC2, ZWINT

Column: 41419_2023_6178_MOESM4_ESM.xlsx-D_miR28ib_vs_miR28-Table_S3D_RNAseq_gene_expression_analysis_in_MD-901_cells_treated_with_miR-28_ibrutinib_versus_miR-28_analysed_at_20hours_adj_p_val_0_05; 41419_2023_6178_MOESM4_ESM.xlsx-D_miR28ib_vs_miR28-Unnamed_1
Caption: isolated by flow cytometry after 0, 4 and 20 h of ibrutinib exposure (Fig. S**3**)  Supplementary Table 3
Genes (438): AAAS, ABCB8, ABI3, ACE, ACSS1, ACTB, ACY3, AFF4, AKR1B1, AMFR, ANGEL2, ANKRD2, ANTKMT, APH1B, APLP2, ARHGAP11A, ARHGEF3, ARRDC3, ASF1B, ASPM, ATAD2, ATAD5, ATP5PO, AURKB, B4GALT3, BACH2, BAZ2A, BBX, BDH1, BEND6, BIRC5, BLM, BLNK, BLOC1S6, BRCA1, BRPF3, BUB1B, C11orf24, C15orf62, C4orf50, CCDC117, CCDC85A, CCDC85C, CCDC90B, CCNA2, CCNF, CCNG1, CD37, CD40, CD79B, CDC25A, CDC45, CDC6, CDCA2, CDCA4, CDCA5, CDCA7, CDH17, CDK1, CDK4, CDKN2A, CENPK, CENPM, CENPO, CENPW, CEP55, CHAF1A, CHEK1, CHST15, CKLF, CKS2, CLCN6, CLSPN, COASY, COMTD1, CORO1A, COX7B, COX8A, CREBBP, CREM, CSK, CSTF1, CTSC, CTSZ, CUEDC1, CUX2, CXCR3, CXCR4, CYC1, CYCS, CYFIP2, DCAF12, DCTPP1, DDX23, DDX39A, DDX39B, DERL3, DGCR8, DIAPH3, DISP3, DNA2, DNAJB9, DNASE1, DOCK2, DSCC1, DTL, DTYMK, DUS3L, DUT, DYM, E2F2, E2F8, EHBP1L1, ELMOD2, ELOF1, EPB41, EPHB1, ERBIN, ERG28, ESCO2, EXO1, EZR, FAM111B, FAM13B, FAM3C, FARP2, FBXO10, FBXO5, FCGR2B, FEN1, FHIP2A, FIRRM, FOXM1, FOXP3, GAMT, GEM, GINS1, GINS2, GINS4, GMNN, GNA12, GOLGB1, GPLD1, GPN3, GPR78, GPRC5A, H2AC25, H2BC21, H3-3B, HADH, HELLS, HGSNAT, HIPK3, HLA-DOA, HMGB1, HMGXB4, HNRNPA3, HNRNPDL, HPD, HSPA13, ID1, IFRD1, IFT172, IGLL1, IL17RC, IMP4, INCENP, IPO9, IRS2, ITGAL, ITGB7, ITPA, IVNS1ABP, KANSL1L, KAT6B, KATNB1, KCNH8, KCNJ12, KHK, KIF11, KIF15, KIF18B, KLHL5, KREMEN2, LAMA3, LAMTOR4, LAPTM4A, LCK, LIG1, LIMD2, LMNB1, LOXL2, LRCH1, LRR1, LRRC14B, LRRK1, LY75, MAD2L1, MAFG, MAGOHB, MARF1, MAT1A, MCM10, MCM2, MCM3, MCM4, MCM5, MCM6, MCM7, MCM8, MCRS1, MDH1, MDH2, MECR, MED17, MELK, MIDEAS, MIS18A, MKI67, MMP15, MORC4, MPZ, MRPL14, MRPL27, MRPL35, MRPL37, MRPL54, MRPS16, MRPS23, MRPS34, MS4A1, MTFR2, MTHFD1, MTMR3, MYADML2, MYBL2, MYBPC2, MYLK4, MYO1G, MYO9A, NASP, NCAPG, NCAPG2, NCAPH, NCAPH2, NCF4, NCR2, NDUFA6, NDUFS1, NDUFS3, NDUFS7, NDUFV1, NEDD4, NEK7, NFAT5, NR1D2, NR2C2AP, NR5A2, NSMF, NUCKS1, NUDT1, NUDT15, NUDT16L1, NUMA1, NUP85, OGDH, OIP5, ORC6, OSGEP, PACS1, PAQR4, PAXX, PBK, PBXIP1, PCCB, PCDH17, PCNA, PDAP1, PDZRN3, PHF19, PIM2, PIN1, PKMYT1, PLA2G15, PLEKHA8, PLK4, PLXND1, POLA1, POLA2, POLD1, POLE, POLE3, POLQ, PPARA, PPFIA2, PPIL2, PPP1R12B, PPP1R12C, PPP1R7, PPP6R1, PRKCA, PRMT2IP, PRSS2, PSAP, PSEN1, PTRH1, PUS1, PVRIG, PXMP2, RAB8B, RABL3, RAD51, RANBP1, RASA3, RASSF6, RAVER1, RBL1, RBM28, RBM8A, RCN1, RECQL4, RELT, RESF1, RFC2, RFC3, RFC4, RFC5, RHOQ, RNASEH2A, RPL22L1, RRM2, RSPH3, RTEL1, SAC3D1, SAMD12, SAMD3, SAMM50, SASS6, SC5D, SDHA, SECISBP2L, SEPHS2, SH3BGR, SH3GLB1, SHCBP1, SHISA5, SHMT1, SIVA1, SKIDA1, SKIL, SLAMF6, SLC16A13, SLC25A4, SLC27A1, SLC2A11, SLC9A7, SLCO4A1, SMAD4, SMC2, SNRPA1, SNRPF, SNX22, SOS2, SPC24, SPC25, SRP9, SRSF3, SRSF7, SSH2, SSRP1, ST3GAL5, STMN1, STXBP6, SUSD3, SUV39H1, SYNE2, SYNGR1, SYP, TAB3, TAF15, TAF6L, TCF19, TCP10L, TDRKH, TEDC2, TENM1, TERT, TFE3, THOP1, TIMM10, TK1, TM7SF2, TMEM123, TMEM131, TMEM160, TMEM243, TMPO, TNNI1, TOE1, TONSL, TPX2, TRA2B, TRIM33, TRIM9, TRIP13, TSHR, TSN, TSPAN12, TSPAN31, TUBA1B, TUBB, TUBB3, TYMS, UBR3, UHRF1, UQCC2, USP34, VDR, VPREB3, WASF3, WASHC2C, WDHD1, WDR5B, WDTC1, WNK2, WRAP53, XRCC2, XRCC3, YIF1B, ZBED6, ZC3H8, ZDHHC2, ZFR, ZNF275, ZNF37A, ZNF512, ZNF532, ZWINT

Column: 41419_2023_6178_MOESM4_ESM.xlsx-F_ib_vs_control-Table_S3F_RNAseq_gene_expression_analysis_in_MD-901_cells_treated_with_ibrutinib_versus_control_time-independent_analysis_adj_p_val_0_05
Caption: isolated by flow cytometry after 0, 4 and 20 h of ibrutinib exposure (Fig. S**3**)  Supplementary Table 3
Genes (25): ARRDC3, B3GALT9, BSN, CCDC121, GADD45G, HINT2, ITGA4, MDC1, MEX3A, MMAB, MSH6, N4BP3, OSGIN1, PAPLN, PCYOX1L, PLEKHB1, PRKN, RHBDD1, RNF14, SENP8, SLC2A11, SLCO4C1, TIGD6, TM7SF2, ZNF362

Column: 41419_2023_6178_MOESM4_ESM.xlsx-F_ib_vs_control-Unnamed_1
Caption: isolated by flow cytometry after 0, 4 and 20 h of ibrutinib exposure (Fig. S**3**)  Supplementary Table 3
Genes (25): ARRDC3, BSN, CCDC121, GADD45G, HINT2, ITGA4, MDC1, MEX3A, MMAB, MSH6, N4BP3, OSGIN1, PALM2AKAP2, PAPLN, PCYOX1L, PLEKHB1, PRKN, RHBDD1, RNF14, SENP8, SLC2A11, SLCO4C1, TIGD6, TM7SF2, ZNF362

Column: 41419_2023_6178_MOESM2_ESM.xlsx-A_Anova_RNAseq_PDX-Table_S1A_Anova_test_of_RNAseq_Gene_expression_data_in_subcutaneous_PDX_tumors_from_control_or_miR-28_treated_NSG_mice_p_0_05
Caption: were then treated with intratumoral injections of 0.5 nmol miR-28 or control mimics (Fig. **S1A**)  Supplementary Table 1
Genes (255): ABHD11, ACOT8, ACTR8, ADAM10, ADGRF3, AKT3, ALCAM, ALOX5AP, ALS2CL, AMIGO3, ANKRD13B, ANKRD18B, APBB1IP, APEH, ARSB, ATP1B1, ATP1B3, ATP5F1D, AZI2, B3GNT2, BACE2, BICDL1, BOLA2, CAMKMT, CCDC102B, CCDC157, CCDC30, CCDC47, CCR2, CDK5, CDYL2, CENPS-CORT, CEP78, CFAP58, CFAP92, CHCHD3, CHD3, CHORDC1, CIC, CLEC18B, CMBL, CMC4, CNIH4, COCH, COPS2, CPD, CT45A3, CT45A6, CTAG2, DAD1, DEF6, DEXI, DGKD, DIPK2A, DXO, ELMOD2, EMC1, ENO2, ENPP4, ERBB2, ERG28, ETNK1, EXOC5, EXOC8, FAM204A, FAM229A, FGL2, FMC1-LUC7L2, FRS3, G6PD, GLA, GLG1, GLTP, GNPDA1, GOLGA8A, GPR137B, GPR15, GRAMD1A, HEATR6, HERPUD1, HERPUD2, HIRIP3, HLA-DOA, HLA-DPA1, HLA-DRA, HMGCR, HOXB4, HSD17B11, HSPA5, HTD2, IFNGR1, IFRD2, IL18BP, IMPG2, IQCC, IQGAP1, ITFG1, ITGA4, JAZF1, KCNAB2, KCNE5, KCTD2, KIF2C, LASP1, LDLR, LDLRAD4, LILRA6, LSP1, LTBP3, MAB21L3, MAN1A1, MAPK12, MAPK3, MAPKAP1, MARK2, MAST1, MCMDC2, MDP1, METAP1D, MFAP3, MIEF2, MIER3, MKRN1, MOB4, MPHOSPH6, MRPS24, MYH7B, MYORG, NAA16, NBPF10, NEDD8-MDP1, NPIPA9, NTAN1, NUP62, OCLN, OR14J1, OVCA2, PDIA4, PGM1, PHTF2, PIK3R2, PIK3R6, PKD2L2, PLGLB2, PLIN2, PNRC1, POLD4, POP5, POTEG, POTEH, POTEI, PPT1, PREX1, PROX2, PTCH2, PTGES3L-AARSD1, PTPRE, RAB3A, RALGDS, RBSN, RDH11, REEP5, RETSAT, REXO2, REXO4, RINL, RPN1, RPN2, S100A11, SAP30L, SAPCD1, SAV1, SBSPON, SCAPER, SCPEP1, SDHAF2, SEC62, SELENOS, SELL, SEPTIN8, SERINC3, SERPINB6, SFT2D2, SGO2, SLAMF1, SLC16A10, SLC25A25, SLC35B2, SLC38A2, SLC43A2, SLC5A2, SLC7A1, SMG6, SMIM11, SMIM12, SMN1, SMN2, SPIN2B, SPON2, SQLE, SQSTM1, SRC, SSTR2, ST20-MTHFS, SYCP3, SYNJ2, TAF1A, TBL3, TEX264, THUMPD2, TIMM22, TLE5, TMC5, TMED1, TMEM106C, TMEM164, TMEM192, TMEM80, TMPPE, TMTC3, TMX1, TNFRSF10A, TNPO3, TOMM40, TPK1, TTF2, TUBE1, TUBG2, TXNDC11, TXNDC16, UBXN2B, USPL1, VIL1, VPS16, VRK3, WASHC1, XXYLT1, ZBTB37, ZBTB43, ZDHHC13, ZFAND2B, ZGRF1, ZMPSTE24, ZNF124, ZNF2, ZNF20, ZNF202, ZNF417, ZNF557, ZNF586, ZNF664, ZNF777, ZNG1C, ZNG1E, ZRANB1

Column: 41419_2023_6178_MOESM2_ESM.xlsx-A_Anova_RNAseq_PDX-Unnamed_11
Caption: were then treated with intratumoral injections of 0.5 nmol miR-28 or control mimics (Fig. **S1A**)  Supplementary Table 1
Genes (256): ABHD11, ACOT8, ACTR8, ADAM10, ADGRF3, AKT3, ALCAM, ALOX5AP, ALS2CL, AMIGO3, ANKRD13B, ANKRD18B, APBB1IP, APEH, ARSB, ATP1B1, ATP1B3, ATP5F1D, AZI2, B3GNT2, BACE2, BICDL1, BOLA2, CAMKMT, CCDC102B, CCDC157, CCDC30, CCDC47, CCR2, CDK5, CDYL2, CENPS-CORT, CEP78, CFAP58, CFAP92, CHCHD3, CHD3, CHORDC1, CIC, CLEC18B, CMBL, CMC4, CNIH4, COCH, COPS2, CPD, CT45A3, CT45A6, CTAG2, DAD1, DEF6, DEXI, DGKD, DIPK2A, DXO, ELMOD2, EMC1, ENO2, ENPP4, ERBB2, ERG28, ETNK1, EXOC5, EXOC8, FAM204A, FAM229A, FGL2, FMC1-LUC7L2, FRS3, G6PD, GLA, GLG1, GLTP, GNPDA1, GOLGA8A, GPHRB, GPR137B, GPR15, GRAMD1A, HEATR6, HERPUD1, HERPUD2, HIRIP3, HLA-DOA, HLA-DPA1, HLA-DRA, HMGCR, HOXB4, HSD17B11, HSPA5, HTD2, IFNGR1, IFRD2, IL18BP, IMPG2, IQCC, IQGAP1, ITFG1, ITGA4, JAZF1, KCNAB2, KCNE5, KCTD2, KIF2C, LASP1, LDLR, LDLRAD4, LILRA6, LSP1, LTBP3, MAB21L3, MAN1A1, MAPK12, MAPK3, MAPKAP1, MARK2, MAST1, MCMDC2, MDP1, METAP1D, MFAP3, MIEF2, MIER3, MKRN1, MOB4, MPHOSPH6, MRPS24, MYH7B, MYORG, NAA16, NBPF10, NEDD8-MDP1, NPIPA9, NTAN1, NUP62, OCLN, OR14J1, OVCA2, PDIA4, PDPK1, PGM1, PHTF2, PIK3R2, PIK3R6, PKD2L2, PLGLB2, PLIN2, PNRC1, POLD4, POP5, POTEG, POTEH, POTEI, PPT1, PREX1, PROX2, PTCH2, PTGES3L-AARSD1, PTPRE, RAB3A, RALGDS, RBSN, RDH11, REEP5, RETSAT, REXO2, REXO4, RINL, RPN1, RPN2, S100A11, SAP30L, SAPCD1, SAV1, SBSPON, SCAPER, SCPEP1, SDHAF2, SEC62, SELENOS, SELL, SEPTIN8, SERINC3, SERPINB6, SFT2D2, SGO2, SLAMF1, SLC16A10, SLC25A25, SLC35B2, SLC38A2, SLC43A2, SLC5A2, SLC7A1, SMG6, SMIM11, SMIM12, SMN1, SMN2, SPIN2B, SPON2, SQLE, SQSTM1, SRC, SSTR2, ST20-MTHFS, SYCP3, SYNJ2, TAF1A, TBL3, TEX264, THUMPD2, TIMM22, TLE5, TMC5, TMED1, TMEM106C, TMEM164, TMEM192, TMEM80, TMPPE, TMTC3, TMX1, TNFRSF10A, TNPO3, TOMM40, TPK1, TTF2, TUBE1, TUBG2, TXNDC11, TXNDC16, UBXN2B, USPL1, VIL1, VPS16, VRK3, WASHC1, XXYLT1, ZBTB37, ZBTB43, ZDHHC13, ZFAND2B, ZGRF1, ZMPSTE24, ZNF124, ZNF2, ZNF20, ZNF202, ZNF417, ZNF557, ZNF586, ZNF664, ZNF777, ZNG1E, ZRANB1

Column: 41419_2023_6178_MOESM2_ESM.xlsx-A_Anova_RNAseq_PDX-Unnamed_14
Caption: were then treated with intratumoral injections of 0.5 nmol miR-28 or control mimics (Fig. **S1A**)  Supplementary Table 1
Genes (233): ABHD11, ACOT8, ACTR8, ADAM10, ADGRF3, AKT3, ALCAM, ALOX5AP, ALS2CL, AMIGO3, ANKRD13B, ANKRD18B, APBB1IP, APEH, ARSB, ATP1B1, ATP1B3, ATP5F1D, AZI2, BACE2, BICDL1, BOLA2, CAMKMT, CCDC102B, CCDC157, CCDC30, CCDC47, CCR2, CDK5, CDYL2, CENPS-CORT, CEP78, CFAP58, CFAP92, CHCHD3, CHD3, CHORDC1, CIC, CLEC18B, CMBL, CMC4, CNIH4, COCH, COPS2, CPD, CT45A3, CT45A6, CTAG2, DAD1, DEF6, DEXI, DGKD, DIPK2A, DXO, ELMOD2, EMC1, ENO2, ENPP4, ERBB2, ERG28, ETNK1, EXOC5, EXOC8, FAM204A, FAM229A, FGL2, FMC1-LUC7L2, FRS3, G6PD, GLA, GLG1, GLTP, GNPDA1, GOLGA8A, GPR137B, GPR15, GRAMD1A, HEATR6, HERPUD1, HERPUD2, HIRIP3, HMGCR, HOXB4, HSD17B11, HSPA5, HTD2, IFNGR1, IFRD2, IL18BP, IMPG2, IQCC, IQGAP1, ITFG1, ITGA4, JAZF1, KCNAB2, KCNE5, KCTD2, KIF2C, LASP1, LDLR, LDLRAD4, LILRA6, LSP1, LTBP3, MAB21L3, MAN1A1, MAPK12, MAPK3, MAPKAP1, MARK2, MAST1, MCMDC2, MDP1, MFAP3, MIEF2, MIER3, MKRN1, MPHOSPH6, MRPS24, MYH7B, MYORG, NBPF10, NEDD8-MDP1, NTAN1, NUP62, OCLN, OR14J1, OVCA2, PDIA4, PGM1, PHTF2, PIK3R2, PIK3R6, PLGLB2, PLIN2, PNRC1, POTEG, POTEH, POTEI, PPT1, PROX2, PTCH2, PTGES3L-AARSD1, PTPRE, RALGDS, RDH11, REEP5, RETSAT, REXO2, RINL, RPN1, RPN2, S100A11, SAP30L, SAPCD1, SAV1, SBSPON, SCAPER, SCPEP1, SDHAF2, SELENOS, SELL, SEPTIN8, SERINC3, SERPINB6, SFT2D2, SGO2, SLAMF1, SLC16A10, SLC25A25, SLC35B2, SLC38A2, SLC43A2, SLC5A2, SLC7A1, SMG6, SMIM11, SMIM12, SPIN2B, SPON2, SQLE, SQSTM1, SSTR2, ST20-MTHFS, SYCP3, SYNJ2, TBL3, THUMPD2, TIMM22, TMC5, TMED1, TMEM106C, TMEM164, TMEM192, TMEM80, TMPPE, TMTC3, TMX1, TNFRSF10A, TNPO3, TOMM40, TPK1, TTF2, TUBE1, TUBG2, TXNDC11, TXNDC16, UBXN2B, USPL1, VIL1, VPS16, VRK3, WASHC1, XXYLT1, ZBTB37, ZBTB43, ZDHHC13, ZFAND2B, ZGRF1, ZMPSTE24, ZNF124, ZNF2, ZNF20, ZNF202, ZNF417, ZNF557, ZNF586, ZNF664, ZNF777, ZNG1C, ZNG1E, ZRANB1

Column: 41419_2023_6178_MOESM6_ESM.xls-A_SUDHL4_20h_miR28ib_vs_control-Unnamed_1
Caption: complex (pre-IC) required for helicase activation and replisome assembly during the G1-S transition, including CDC4**5**  Supplementary Table 5
Genes (1204): AAAS, AAMP, AASDHPPT, ABCD3, ABCE1, ABHD12, ABHD14A, ACAA2, ACAD9, ACO2, ACOT7, ACY3, ADISSP, ADRM1, ADSL, ADSS2, AEN, AGFG1, AGPAT3, AGPS, AHCY, AHSA1, AIFM1, AIMP2, AK2, AK6, AKAP19, AKR1A1, AKR1B1, ALDH18A1, ALDH3A2, ALDOA, ALKBH2, ALYREF, AMD1, AMER1, ANAPC1, ANAPC4, ANKRD27, ANLN, ANP32A, ANP32B, ANP32E, AP1S1, AP2M1, AP3S1, APEH, APEX1, APIP, APRT, ARCN1, ARF1, ARF3, ARHGAP11A, ARL1, ARL5A, ARL5B, ARL6IP1, ARL6IP6, ARMC1, ASF1A, ASPM, ATAD2, ATAD3A, ATAD3B, ATAD5, ATG101, ATG3, ATIC, ATOX1, ATP1A1, ATP5F1A, ATP5F1B, ATP5F1D, ATP5MC1, ATP5MC3, ATP5MF, ATP5PB, ATP6V1C1, ATR, AUNIP, AURKA, AURKAIP1, AZIN1, B4GALT2, BAG1, BAG2, BANF1, BAZ1B, BCAS2, BCAT1, BCCIP, BCL2L12, BCL7B, BCLAF1, BCS1L, BIRC5, BLMH, BMS1, BOLA3, BOP1, BRIX1, BTBD1, BUB1, BUB1B, BUB3, BUD23, BYSL, BZW2, C11orf58, C11orf98, C12orf75, C1QBP, C1orf174, C8orf76, C9orf40, CACYBP, CALM1, CALR, CAMKK2, CAMP, CAMSAP1, CAND1, CAND2, CANX, CAPN7, CAPRIN1, CARM1, CBX3, CCDC124, CCDC167, CCDC25, CCDC51, CCDC85B, CCDC86, CCNA2, CCNB1, CCNB2, CCNC, CCND3, CCNE1, CCNE2, CCNH, CCSER2, CCT2, CCT3, CCT4, CCT5, CCT6A, CCT7, CCT8, CD247, CD320, CD48, CDC123, CDC20, CDC25A, CDC34, CDC45, CDC6, CDC7, CDCA5, CDCA7, CDCA7L, CDCA8, CDK1, CDK14, CDK2AP1, CDK4, CDKN2AIP, CDKN3, CDT1, CEBPZ, CEND1, CENPA, CENPK, CENPM, CENPP, CENPU, CENPV, CENPW, CEP55, CEP76, CFAP298, CFL2, CHAC2, CHAF1B, CHCHD2, CHCHD3, CHCHD4, CHCHD7, CHEK1, CHORDC1, CIAPIN1, CISD1, CISD3, CIZ1, CKS1B, CKS2, CLN6, CLSPN, CLTB, CMC2, CMPK1, CMSS1, CNBP, COA4, COA6, COA7, COCH, COMMD8, COMMD9, COMTD1, COP1, COPRS, COPS2, COQ3, COX10, COX20, COX5A, COX6B1, CPSF2, CSE1L, CSRP1, CTNNAL1, CTSC, CYB5A, CYB5D1, CYC1, CYCS, DAZAP1, DBF4, DBN1, DCAF13, DCTPP1, DCUN1D4, DCUN1D5, DDN, DDT, DDX18, DDX21, DDX24, DDX31, DDX39A, DDX54, DDX56, DEPDC1B, DEPTOR, DESI1, DGAT2, DHODH, DHX15, DHX16, DHX29, DHX33, DHX37, DHX9, DIAPH1, DIAPH3, DIS3, DKC1, DLAT, DLD, DLGAP5, DNAJA1, DNAJA2, DNAJA3, DNAJB1, DNAJC12, DNAJC19, DNAJC2, DNAJC8, DNAJC9, DNTTIP2, DPP3, DR1, DRAP1, DSCC1, DTL, DTYMK, DUS1L, DUSP14, DUSP7, DUT, EBNA1BP2, ECE2, ECI2, ECPAS, EEF1E1, EI24, EIF1AD, EIF1AX, EIF2B3, EIF2S1, EIF2S2, EIF3B, EIF3C, EIF3I, EIF3J, EIF3M, EIF4A1, EIF4A3, EIF4E, EIF4EBP1, EIF4G1, EIF5A, EIF5B, EIF6, ELAC2, ELOC, EMC4, EMD, ENO1, ENOPH1, ENSA, ENY2, EPM2A, EPRS1, ERCC6L, ERH, ESCO2, ESD, ETF1, EXOSC3, EXOSC5, EXOSC7, EXOSC8, FABP5, FAF1, FAH, FAM111B, FAM156A, FAM162A, FAM81A, FANCD2, FANCI, FAR1, FARSA, FARSB, FASTKD2, FASTKD3, FASTKD4, FBL, FBXO21, FBXO45, FBXO5, FEN1, FH, FIGNL1, FKBP11, FKBP4, FKBP5, FLAD1, FOCAD, FRG1, FSD2, FTL, G3BP2, GAMT, GAPDH, GAR1, GART, GCHFR, GCLM, GEMIN5, GEMIN6, GFM1, GGCT, GHITM, GINS1, GINS2, GLRX3, GLRX5, GMCL1, GMDS, GMNN, GMPS, GNL1, GNL3, GNPDA1, GOT1, GOT2, GPATCH4, GPI, GPN3, GRPEL1, GSPT1, GSR, GSTP1, GTF3A, GTF3C4, GTPBP10, GTPBP4, GTSE1, H2AX, H2AZ1, HARS1, HAT1, HAUS2, HBS1L, HCCS, HDDC2, HDGF, HDLBP, HEATR1, HEMGN, HIC1, HIGD1A, HK2, HMGA1, HMGB1, HMGB2, HMGN1, HMGN5, HMMR, HMOX2, HNRNPA0, HNRNPA2B1, HNRNPA3, HNRNPAB, HNRNPC, HNRNPD, HNRNPDL, HNRNPF, HNRNPH3, HNRNPU, HPRT1, HS6ST1, HSD17B10, HSP90AA1, HSP90AB1, HSPA14, HSPA8, HSPBP1, HSPD1, HSPE1, HSPH1, HTATSF1, ICMT, IDH3A, IDH3B, IFRD2, ILF2, IMMP2L, IMP3, IMPA1, IMPDH1, IMPDH2, INF2, INTS13, IPO7, IRS1, ISCA1, ISCU, ISOC1, ISOC2, ITGB1BP1, JPT1, JTB, KARS1, KAT2A, KATNAL2, KATNB1, KBTBD8, KGD4, KHDRBS1, KIAA0040, KIAA0930, KIF23, KIF2A, KIF2C, KIF3B, KITLG, KLF5, KLHL18, KNOP1, KNSTRN, KPNA2, KPNA3, KPNB1, KRR1, L2HGDH, LACTB, LAGE3, LANCL2, LAS1L, LDHA, LDHB, LLPH, LMNB2, LNPK, LOC102724594, LPCAT1, LRR1, LRRC40, LRRC58, LRRC59, LSM11, LSM2, LSM4, LTV1, LYAR, MAD2L1, MAGOH, MAGOHB, MAK16, MALSU1, MANF, MAPKAP1, MAPKAPK5, MAPRE1, MARS2, MAT2A, MATR3, MBD2, MCCC2, MCM10, MCM2, MCM3, MCM4, MCM6, MCM7, MCM8, MCMBP, MCRIP1, MCUR1, MDH1, MDH2, ME2, MECR, MEST, METAP2, METTL26, MGLL, MICOS10, MIF, MIMS1, MIS18A, MIX23, MKKS, MORF4L2, MPHOSPH6, MRM2, MRPL1, MRPL11, MRPL12, MRPL13, MRPL14, MRPL16, MRPL18, MRPL19, MRPL2, MRPL20, MRPL21, MRPL23, MRPL3, MRPL30, MRPL34, MRPL36, MRPL37, MRPL39, MRPL4, MRPL41, MRPL42, MRPL44, MRPL47, MRPL48, MRPL9, MRPS12, MRPS15, MRPS17, MRPS2, MRPS23, MRPS26, MRPS30, MRPS34, MRPS35, MRPS7, MRTO4, MSH2, MT1X, MTCH2, MTFR2, MTHFD1L, MTHFD2, MTREX, MTUS2, MTX2, MYBBP1A, MYC, MZT1, NAA10, NAA15, NAA20, NAA50, NADK2, NAF1, NARS1, NASP, NAT10, NCAPG, NCAPG2, NCAPH, NCAPH2, NCBP1, NCR3LG1, NDC1, NDC80, NDUFA11, NDUFA12, NDUFA5, NDUFA6, NDUFA8, NDUFA9, NDUFAB1, NDUFAF2, NDUFAF4, NDUFB2, NDUFB4, NDUFB6, NDUFB7, NDUFC2, NDUFS3, NDUFS5, NDUFS6, NDUFS7, NDUFS8, NDUFV1, NEK2, NET1, NF2, NFE2L2, NFKBIB, NGDN, NHP2, NIFK, NIP7, NIT2, NLE1, NLN, NME1, NME2, NMT1, NOB1, NOC2L, NOC3L, NOC4L, NOL10, NOL11, NOL7, NOLC1, NOP14, NOP16, NOP56, NOP58, NOPCHAP1, NPM1, NPM3, NR3C1, NRGN, NSMCE4A, NSMF, NSUN2, NT5C3A, NTMT1, NUCLEOLIN, NUDC, NUDCD1, NUDT21, NUFIP1, NUP155, NUP35, NUP37, NUP58, NUP85, NUP93, NUS1, NUTF2, NXT1, OAT, OBI1, ODC1, OGFOD1, OLA1, ORC1, ORC4, ORC5, OTUD6B, OXCT1, OXNAD1, PA2G4, PABPC1, PAFAH1B3, PAICS, PAPOLA, PARK7, PARPBP, PASK, PBK, PCCB, PCID2, PCLAF, PCNA, PCYT2, PDAP1, PDCD11, PDCD5, PDCL3, PDF, PDHA1, PDIA6, PDK3, PDZRN4, PEBP1, PELP1, PEMT, PES1, PEX2, PFDN2, PFDN6, PGAM1, PGAM5, PGD, PGK1, PGM2, PGRMC1, PHB1, PHB2, PHF10, PHF19, PHF5A, PHPT1, PI4K2B, PIK3CB, PIM3, PINX1, PITHD1, PITPNA, PITX1, PKMYT1, PKN1, PKP4, PLD6, PLEK, PLK1, PNKD, PNO1, PNP, PODXL, PODXL2, POGK, POLD2, POLD3, POLDIP2, POLE3, POLR1B, POLR1E, POLR1F, POLR1G, POLR2D, POLR2E, POLR2F, POLR2L, POLR3B, POLR3H, POLRMT, POP1, POP7, PPA1, PPA2, PPAT, PPIB, PPIF, PPIP5K2, PPM1G, PPP1CC, PPP1R14B, PPP1R7, PPP2CA, PPP3R1, PPTC7, PRDM10, PRDX1, PRDX2, PRDX3, PRDX4, PRELID1, PRELID3B, PRKAR1B, PRKAR2B, PRKRA, PRMT1, PRMT2IP, PRMT3, PRMT5, PRPF19, PRPF31, PRPF4, PRPF8, PRPS1, PRPS2, PSMA1, PSMA2, PSMA3, PSMA4, PSMA5, PSMA6, PSMA7, PSMB1, PSMB2, PSMB5, PSMC2, PSMC3, PSMD12, PSMD14, PSMD2, PSMD3, PSMD6, PSMD8, PSME2, PSME3, PSMF1, PSMG1, PSMG4, PSPC1, PTGES3, PTMA, PTPA, PTTG1, PUM3, PUS1, PUS7, PWP1, PYCR1, QDPR, RAB10, RAB11FIP5, RAB2A, RAB3IP, RAB5IF, RAB7A, RABEPK, RACGAP1, RAD1, RAD23B, RAD51, RAD51AP1, RAD54L, RAN, RANBP1, RANGAP1, RAP1A, RAP1B, RAP2A, RAPH1, RARS1, RBBP8, RBM12, RBM14, RBM17, RBM28, RCL1, REXO2, RFC3, RFC4, RFC5, RFK, RFWD3, RGS16, RIDA, RIF1, RIOK1, RIPK2, RITA1, RLIG1, RMDN3, RNASEH1, RNF126, RNF168, RNPS1, RO60, RPE, RPF1, RPF2, RPP40, RPRD1A, RPS28, RPUSD1, RRM1, RRM2, RRN3, RRP1, RRP15, RRP1B, RRP7A, RRP9, RRS1, RSL1D1, RUMY1, RUVBL1, RUVBL2, RWDD4, SAAL1, SACS, SAE1, SAMD9, SAMM50, SAP18, SAPCD2, SARM1, SASS6, SBDS, SBNO1, SCO1, SDF2L1, SDHB, SDHD, SEC13, SEH1L, SELENOI, SEPHS1, SERBP1, SERPINB9, SET, SF3B2, SFXN1, SFXN2, SGO1, SGO2, SH2B2, SH2D3A, SHMT1, SHMT2, SHQ1, SIVA1, SKA1, SKA3, SKP1, SLBP, SLC16A1, SLC19A1, SLC1A5, SLC25A12, SLC25A3, SLC25A32, SLC25A33, SLC25A39, SLC25A4, SLC27A4, SLC29A1, SLC35A4, SLC39A14, SLC3A2, SLC43A3, SLC71A2, SLIRP, SLX9, SMARCA5, SMC2, SMC3, SMC4, SMIM12, SMN1, SMPD4, SMS, SMYD2, SNRNP25, SNRPA1, SNRPB, SNRPB2, SNRPC, SNRPD1, SNRPD3, SNRPF, SNU13, SNX12, SNX5, SOD1, SOD2, SORD, SP4, SPC25, SPCS3, SPDL1, SPRYD7, SPTSSA, SRC, SRI, SRM, SRP72, SRPK1, SRPRB, SRSF10, SRSF2, SRSF7, SRXN1, SSB, SSBP1, SSBP3, SSNA1, SSRP1, STAU1, STIP1, STK26, STK35, STMN1, STOML2, STRAP, SUGT1, SUMO1, SUMO2, SUMO3, SUPT16H, SUV39H1, SYBU, SYNCRIP, TAF15, TAF4B, TAF5, TAGLN2, TBC1D4, TCF19, TCOF1, TCP1, TDG, TELO2, TESC, TEX261, TFAM, TFB2M, TFDP1, TFRC, TGDS, TGS1, THAP4, THOP1, THRA, TIMCC, TIMM10, TIMM13, TIMM17A, TIMM21, TIMM23, TIMM44, TIMM50, TIMM9, TIPIN, TMA16, TMBIM1, TMED2, TMEM106C, TMEM109, TMEM147, TMEM160, TMEM205, TMEM237, TMEM33, TMEM97, TMPO, TMSB10, TMX1, TNPO1, TOE1, TOMM20, TOMM22, TOMM34, TOMM5, TOMM70, TONSL, TOP1, TPD52L2, TPI1, TPX2, TRA2B, TRAP1, TRAPPC4, TRIB1, TRIP13, TRMT10C, TRMT6, TRMT61A, TRUB1, TRUB2, TSFM, TSLIG3A, TSLIG3B, TSN, TSR1, TSSC4, TTC19, TTC27, TTF2, TTI2, TTK, TTLL12, TUBA1B, TUBA1C, TUBB, TUBB2A, TUBB4B, TUBG1, TUBGCP4, TUFM, TXN, TXN2, TXNDC17, TXNDC5, TXNL1, TXNL4A, TXNRD1, TYMS, TYRO3, UAP1, UBA2, UBA6, UBAC1, UBE2C, UBE2M, UBE2N, UBE2Q2, UBE2S, UBE2V2, UBE3C, UBTD2, UCHL3, UCHL5, UCK2, UFD1, UHMK1, UMPS, UNG, UQCRC1, UQCRC2, UQCRFS1, URB1, USP1, USP13, USP14, USP37, USP39, UTP11, UTP14A, UTP15, UTP20, UTP25, UTP4, UTP6, VAMP8, VAPA, VARS1, VBP1, VDAC1, VDAC2, VDAC3, VKORC1, VMA21, WDCP, WDHD1, WDR12, WDR4, WDR46, WDR5, WDR75, WDR76, WDR91, WEE1, WIPF2, WTAP, XPO1, XPO5, XPOT, XRCC2, XRCC5, XRCC6, YARS2, YBX1, YEATS4, YIF1A, YWHAE, YWHAG, YWHAH, YWHAQ, ZBTB2, ZFP36L2, ZFP69, ZFP91, ZMPSTE24, ZMYND19, ZNF121, ZNF136, ZNF146, ZNF28, ZNF282, ZNF331, ZNF48, ZNF587B, ZNF593, ZNF614, ZNF639, ZNG1A, ZNHIT6, ZNRD2, ZPR1, ZWILCH
